Paper: PMC11513905
Gene lists read by software from the paper's tables and supplementary files (Rummagene). Names were converted to human gene symbols, whatever the organism studied; row order is not kept.

Column: pnas.2407561121.sd01.xlsx-S1A_Normalized_MS_Abundance-Hs_Ortholog_Gene
Genes (349): AASS, ABCA3, ABCB1, ABCB10, ABCB5, ABHD1, ACADSB, ACLY, ACO2, ACP2, ACSF2, ACSL3, ACSL5, ACSL6, ACY1, ADK, AGPAT1, AHCY, AKR1B1, AKR7A2, ALDH1L1, ALG11, ALG5, ALYREF, AMT, ANLN, ANXA13, ANXA3, AP1M1, APMAP, ARRDC1, ATAD3B, ATP13A1, ATP1B3, ATP2A3, ATP5PO, ATP6V0A1, ATP6V1C1, ATP6V1D, ATP6V1F, ATP8A2, ATPAF2, AURKAIP1, B4GALT1, BANF1, BIN1, BOP1, BYSL, C1QBP, CA14, CAB39, CALM3, CALML6, CALR, CANT1, CASC3, CASQ1, CBR1, CBR3, CCDC141, CDC73, CDK13, CDV3, CHCHD3, CHMP1B, CKB, CKMT1A, CLIC2, CLPTM1, CORO7, COX15, CPA6, CPT1A, CRAT, CRYAA, CSNK2A3, CST4, CTSB, CTSE, CTSF, CTSW, CYCS, CYP2A13, DBI, DCPH1, DHTKD1, DIS3L2, DLD, DMGDH, DPYD, DRG1, DST, ECHDC3, EEF1B2, EEF1G, EGF, EIF2D, EIF4E, EIF5, EIF5A, EIF5AL1, ELOC, EMC2, EMC3, EMC4, EMC6, ENDOU, EPX, ERMP1, ETF1, ETNK2, FASTKD4, FAXC, FBXL13, FBXW11, FDPS, FEN1, FITM2, FOXRED2, FUNDC1, GAR1, GARS1, GBE1, GCLM, GDE1, GDI2, GET3, GFM1, GLOD4, GLRX, GLUL, GNPAT, GOLIM4, GPAA1, GPX4, GRIFIN, GSK3B, H1-8, HCFC1, HES1, HIBCH, HINT1, HIP1R, HMGCS2, HNRNPK, HORMAD1, HPGDS, HSD17B14, HSD17B4, HSPB8, HSPE1, HSPH1, HTATIP2, IDE, IDH3G, IMP4, KIF4A, L1CAM, LETM1, LETMD1, LGALS9, LMNB2, LPCAT3, LSM6, LTA4H, MAPK10, MDH1, MDH2, ME1, MEPCE, MMP2, MMUT, MRPL1, MRPL13, MRPL15, MRPL16, MRPL19, MRPL2, MRPL23, MRPL28, MRPL3, MRPL37, MRPL38, MRPL39, MRPL4, MRPL41, MRPL43, MRPL44, MRPL45, MRPL9, MRPS12, MRPS27, MRPS30, MRPS34, MSRA, MTCH1, MTHFR, MTPAP, MTRR, MTTP, MYG1, MYL6B, MYL7, NAP1L4, NDUFA10, NDUFB5, NDUFS4, NDUFV1, NGLY1, NMD3, NPEPPS, NSUN4, NT5C2, OLA1, P4HA1, P4HB, PA2G4, PABPN1, PAH, PBDC1, PCID2, PCK1, PDCD6IP, PDIA3, PDIA6, PGC, PGD, PGM3, PHB1, PHB2, PKM, PLCD3, PLOD1, PMPCA, PPIA, PPIAL4C, PPIB, PPIE, PPP2R1B, PRCP, PRKAA2, PRMT5, PRMT8, PRP4K, PRPF6, PRPF8, PRPS2, PSMA3, PSMB1, PSMD8, PTGES2, PTPMT1, QNG1, RBM15, RBM7, RDH13, REXO4, RFC3, RMDN1, RNASEK, RPL15, RPL30, RPLP2, RPS11, RPS28, RPS6KA5, SAMHD1, SAT1, SCO1, SDHC, SDR16C5, SEC23B, SEH1L, SELENOT, SETD3, SHOC2, SIX3, SLC12A7, SLC16A6, SLC16A9, SLC1A2, SLC22A11, SLC25A26, SLC25A36, SLC29A2, SLC2A14, SLC36A2, SLC3A1, SLMAP, SMC5, SMYD3, SND1, SNRNP70, SRRT, SRSF5, SSB, SSR2, SSR3, SSR4, SSRP1, STOML2, TAGLN, TGDS, THOP1, TIA1, TIMM17A, TM9SF4, TMCO1, TMED4, TMEM120A, TMEM209, TNNI1, TOMM40L, TPP2, TRA2B, TRAPPC3, TRMT44, TSFM, TSPO, TSR1, TTC17, TTC27, TTLL12, TXNDC12, U2AF1L4, UBAP2L, UBE2D2, UBE2G2, UBE2J2, UBR5, UFSP2, UGGT1, UGP2, UGT2A1, UGT3A1, UGT3A2, UMPS, UNC50, UPRT, UQCRB, UQCRC1, UQCRC2, USP13, USP14, VAPB, WDR36, YARS1, ZFAT, ZMPSTE24

Column: pnas.2407561121.sd01.xlsx-S1A_Normalized_MS_Abundance-Human_Ortholog_protein
Genes (179): AASS, ABCA3, ABCB5, ABCD2, ABHD1, ACLY, ACSF2, ACSL3, ACSL5, ACSL6, ACY1, ADK, AHCY, ALG11, ALG5, ALYREF, AMT, ANLN, ANXA13, ANXA3, AP1M1, APMAP, ATP5PO, ATP6V0A1, ATP6V1D, ATP6V1F, AURKAIP1, BANF1, BIN1, BOP1, C1QBP, CAB39, CALM3, CALR, CANT1, CASC3, CASQ1, CBR1, CBR3, CDC73, CDK13, CDV3, CLIC2, CORO7, COX15, CPT1A, CRYAA, CTSE, CYCS, DCPH1, DLD, DPYD, DRG1, EEF1B2, EEF1G, EGF, EIF2D, ELOC, EMC2, EMC3, EMC4, EMC6, ENDOU, ERMP1, ETNK2, FAXC, FBXW11, FDPS, FEN1, FITM2, GAR1, GDE1, GET3, GFM1, GLOD4, GNPAT, GPAA1, GPX4, GRIK5, GSK3B, HCFC1, HES1, HIBCH, HINT1, HIP1R, HNRNPK, HPGDS, HSPB8, IDE, IDH3G, IMP4, KIF4A, L1CAM, LETM1, LMNB2, LSM6, MEPCE, MMP2, MRPS27, MSRA, MTCH1, MTPAP, MTRR, MYG1, MYL6B, NGLY1, NMD3, NSUN4, OLA1, P4HA1, P4HB, PA2G4, PABPN1, PBDC1, PCID2, PDIA3, PDIA6, PEPC, PGM3, PHB1, PHB2, PLCD3, PLOD1, PPIA, PPIB, PPIE, PRG4, PRPS2, PSMD8, PTGES2, QNG1, RBM15, RBM7, RDH13, REXO4, RFC3, RGS11, SAT1, SCO1, SDR16C5, SELENOT, SETD3, SHOC2, SIX3, SLC25A26, SLMAP, SMC5, SMYD3, SND1, SRRT, SRSF5, SSRP1, TGDS, THOP1, TIA1, TMCO1, TMED4, TMEM120A, TNNI1, TPP2, TRA2B, TRMT44, TSFM, TSPO, TSR1, TTC17, TTC27, TYRP1, UBR5, UFSP2, UMPS, UNC50, UQCRB, UQCRC1, UQCRC2, VAPB, WDR36, ZFAT, ZMPSTE24
